Paper: PMC4806674
Gene lists read by software from the paper's tables and supplementary files (Rummagene). Names were converted to human gene symbols, whatever the organism studied; row order is not kept.

Column: JPHAR2016-3054321.nxml--Formulation_code
Caption: in the range of 93–99%, thus confirming the uniformity in formulation of the gel (**Table 3**)  Formulation tableAt 25°CF1F2F3F4F5F6F7F8F9
Genes (7): F3 F7 F2 F5 F8 ATP5PF F9
